Paper: PMC9722305
Gene lists read by software from the paper's tables and supplementary files (Rummagene). Names were converted to human gene symbols, whatever the organism studied; row order is not kept.

Column: 3285393.f1.docx-0-Genes
Caption: Supplement Figure 1: relative expression levels of LHCGR, FABP3, NPY5R, PPARG, RGN, PLIN5, ACACB, PDK4, and FABP4 in 90 pairs of tumor and adjacent masses. (A) LHCGR, (B) FABP3, (C) NPY5R, (D) PPARG, (E) RGN, (F) PLIN5, (G) ACACB, (H) PDK4, and (I) FABP4. Supplement Figure 2: expression level of ACACB, FABP3, PDK4, PPARG, and PLIN5 between low and high RiskScore groups. (A) ACACB, (B) FABP3, (C) PDK4, (D) PPARG, and (E) PLIN5. Supplement Table 1: the primer sequences of selected genes in qRT-PCR. Supplement Table 2: 41 biological process identified by GO enrichment analysis with 235 DEGs. Supplement Table 3: the association between the 5 genes, RiskScore, and clinicopathological features in OSCC patients  Click here for additional data file
Genes (14): IL1A PDK4 FABP4 ADIPOQ FABP3 PPARG ACADL RGN SPX PLIN5 ACACB LHCGR GAPDH NPY5R
